Source: Rummagene, which extracts columns of genes from supplementary tables. Genes are given as human symbols even where the study used another organism, and not in the table's order.

Genes (17): AGAP2, ATG12, CADM1, CAV1, CDK6, CYP2J2, DNM3, EZH2, FOXA2, MYC, NCOR1, PTEN, SLC31A1, TCEAL7, TERF2IP, VEGFA, XRCC4
Column: 12964_2020_Article_623.nxml--Target
Caption: can be used for the diagnosis and follow up of many diseases, including cancer [**1**]  Role of exosomal miRNAs in gliomasTCEAL7XRCC4CAV1Kir4.1, AQP-4CADM1Hbp1Prkar1aEZH2AGAP2CYP2J2COL18A1, THBS2, PTCH1 and PHD3RORA, PTEN–VEGFFOXA2c-MycCXCR4/SDF1, SHH, cyclin D, cyclin A and E2F1NCOR1SLC31A1ATG12EGFR and NF-κBTERF2IPCDK6PTENDNM3

Paper: PMC7397575
